Gene lists read by software from the paper's tables and supplementary files (Rummagene). Names were converted to human gene symbols, whatever the organism studied; row order is not kept.

Genes (26): HCFC1, SIN3B, TCF4, POLR2A, WRNIP1, BCL11B, MAZ, TRIM28, SMAD4, NFIB, NR2C2, CHD4, SP1, NCOR1, RAD21, NACC1, IRF1, ZNF652, ZKSCAN1, SMARCC2, ZMIZ1, CEBPB, SMAD2, UBTF, THRA, THAP11
Column: 12974_2020_1781_MOESM1_ESM.xlsx-Table_S5_TF_Targets-Symbol; 12974_2020_1781_MOESM1_ESM.xlsx-Table_S5_TF_Targets-Ensembl_ID

Genes (999): ARHGEF12, ZFR, EIF4G1, ANGEL2, NALCN, DDX5, ERGIC3, CPEB3, GSK3A, RPS16, SLC37A3, VTI1B, SAR1B, CALM1, SCAP, KIAA1191, UBE2Q1, PPP2R5C, EIF1, PTPRJ, AGAP1, ALCAM, TMX1, NRBP1, RALBP1, MAN2A2, RPL15, AQP4, SPECC1L, WASF3, NUP133, SPRYD3, CLSTN1, TXNRD1, NDFIP1, TUG1, TSPAN7, LONRF2, GOLGB1, DYNC1H1, POGK, NBAS, COX4I1, MED13L, CDK13, DAZAP2, ATP6V0E2, SYVN1, HNRNPA3, ETNK1, TRIM69, MAGED1, GOLM2, SLC25A39, GPD2, ZNF638, VPS26B, NDFIP2, HEXIM1, ARL6IP4, CNOT6, PRKACA, CMPK1, TMEM47, UBTF, GTF3A, VPS13C, CSTF2T, RAPGEF2, CNOT1, CRK, APLP2, SORL1, TPT1, GPX4, MT2A, FBL, UBR3, ERBB4, SUB1, RNF38, PSMA3, PPIB, USP9X, GPKOW, PRELID1, BLCAP, RNF146, AK1, RPL4, RAB3GAP1, GBF1, KPNA6, PFDN5, EEF1G, RPL8, NXF1, SLC25A4, LSM4, AP3D1, SEMA4B, CAB39, SLC39A9, BLTP2, SLC41A3, GPS1, SYNGR1, GUK1, TMSB10, DENND11, LONP2, RFK, KIF5C, COX7B, NUP98, VAC14, COMMD5, PRPF8, HSPA8, TRAP1, BRD3, HIVEP1, PPP6R3, NDUFS2, DYRK1A, ZXDC, MRFAP1, DYNC1LI2, ZKSCAN1, MTMR9, COPS6, ARHGAP32, GPS2, DIDO1, WDFY3, SAT2, ACVR2B, SMAD4, CTNNBL1, SUMO2, MPRIP, LYRM2, HYCC2, EAF1, PRP4K, OGDH, PURB, CTNND2, ITM2C, SOBP, MRPS22, ZNF383, ATP6V0D1, MAP4, HNRNPU, AIDA, STXBP5, PPIF, TBC1D24, MTMR3, ARF4, COMT, AUP1, NCKAP1, LHX2, TMED10, TSPYL1, ALDOA, CCNY, OSBP, PI4K2A, AKAP9, LGALS3BP, PTPN11, LRIG1, AAMP, BSG, CBFA2T2, MLF2, SP1, YWHAH, RAB7A, PNISR, NAT14, ITGB3BP, LRRC4C, MRPS35, TRAPPC8, USP11, TRIP12, PKIA, RBM4, STUB1, DPYSL2, TMED5, CNTN1, FEM1B, TMEM43, LRRC58, ATP9A, CREG1, NCOA4, CYB5R1, SYNE1, EIF4H, CHST11, WNK1, ADRA1A, SHOC2, GSK3B, STX7, PLD3, SUDS3, SKP1, CIAO1, HLF, GLG1, BTF3, GPI, TMOD2, CALM3, EZR, PEX5, TM2D1, ZNRF3, MMD, NDUFA9, UBE2A, ACTR2, DHX30, ZBTB38, PDE12, TXN2, PGAP1, CCDC85C, TUBA4A, VPS13D, EIF3M, ASB3, PFKP, PREPL, SOCS7, UBE2L6, KIDINS220, RABGAP1L, SBNO1, TSPYL4, DOCK3, EIF4A2, PDCD6, FBXO44, SMS, RPS6KA2, NAV3, DFFA, EIF3A, FAM91A1, HERC1, RAB2A, ZFAND5, SFT2D2, HPCAL4, WFS1, MEGF9, USE1, YIPF4, GLRX5, HCFC1, ARID1B, LRRC59, LYSMD2, CCDC80, DCXR, PNMA1, SLC8A1, MYO10, RER1, SLC5A3, CSNK1E, EXTL3, PEG3, PPP2CB, H2AZ2, USP15, CNRIP1, ZFTRAF1, TMT1A, SSR3, MAPRE1, ABAT, PSMB2, APPL1, EIF4G2, IRS2, ZFP91, FTL, DHX15, MCFD2, SLC1A3, DNAJA1, CDS2, CEP104, MRPL42, IGF1R, CD63, AMIGO1, ABHD12, TKT, SH3GLB1, CIB1, CMTM4, DHX9, CALM2, PSMB4, PLTP, PRMT1, CHMP1B, MBIP, DNAJC15, PINK1, TTC3, PRKCSH, ARRB1, MIA3, KBTBD2, TMEM170B, ANKRD11, HINFP, GET3, NBEA, CDK9, XPR1, RBFOX2, EIF4G3, SRP14, CLIP1, KPNA4, OTUB1, ISCA1, BAG4, BICD2, ATP6V1A, FUT9, SCRN1, GNPTAB, PPM1G, ACTB, RAB31, HERC4, TAX1BP1, VCPIP1, SERINC1, CDC42BPB, ZNF639, OSBPL2, WSB2, KEAP1, KHDRBS3, CNNM2, PCBP1, NCOR1, BTBD1, HSDL1, PURG, ZMYM3, CD2BP2, DNM2, TSPAN3, ZNF451, RPL28, RLIM, MAPK1, BIRC6, CRMP1, PRDX2, ATP1A2, ITPKB, DLG2, SP3, LARP4, CYB5R4, FLOT1, FAM171B, CLU, DKK3, SGCB, TMED4, DGCR2, SDC4, RPRD1A, TM9SF2, MTRFR, FAM169A, GTF3C4, SDHA, CCT3, BRWD1, UBA52, CDKN2D, PSMD3, NDUFA13, ARHGEF6, ITGB8, CSTF3, ENO1, YWHAG, TESK1, KIFAP3, DIP2B, ORC4, STAU1, AKR1B1, HDLBP, HSBP1, RPS11, SOD1, ATXN1, NUMA1, DDX47, MRPS30, TNPO2, IGIP, NPTXR, ZNF275, CSDE1, SPTAN1, PSD3, VPS29, AXL, HEATR5B, MYCBP2, TRRAP, WDR7, BCL2L2, B2M, SYT17, IMMT, ITFG1, PI4KB, TSR2, PPP3CB, RBM26, SACS, COQ4, ABHD10, HEATR6, AP3S1, KLHDC2, HEPACAM, COPG1, AP1B1, TERF2IP, MAP2K1, STRADB, USP22, GHITM, FARP1, SMG5, NFE2L1, DERL1, ENO2, SCFD1, CCDC6, LANCL2, NGRN, YARS1, CLTA, ATP6V1H, KIF21A, TNPO1, ITPRIPL2, SPIN3, SPRED1, ARRB2, GLUL, GSTM3, MDH2, NUP85, SLC35B4, ANAPC5, FBXW4, HSPA12A, TPRG1L, COXFA4, HINT3, SPTBN1, CRAT, BPNT2, PIAS3, SLC1A2, SNX3, SHC3, TNS3, KIF5A, CERS1, TUFM, EPDR1, KIAA1671, TBC1D20, POGZ, BSDC1, PGD, RPS2, NRP2, TCEAL1, CAMSAP2, SMARCD3, PPFIA1, RPL7L1, DDX1, ADCY2, PSMB5, MGST3, RAB6A, BABAM1, ADAM10, KLHL11, CLIP4, ZBTB41, STARD7, SH3BGRL2, PTDSS1, MEPCE, KCNQ3, DR1, BEX4, EXOSC6, BRAP, WRNIP1, DUSP3, SUGP2, RNF130, HIF3A, PIK3R1, HNRNPC, UCHL1, ZSWIM6, FBXW7, PRKCA, ILF3, TGFBRAP1, PAPSS1, PRKACB, RPS19, SSU72, ZFAND3, MPV17L, ZNF493, MARS2, MAPKAP1, FAM135A, DSTYK, RPL24, PDXDC1, RPN2, ATG2B, CADPS, NTRK2, MAP3K7, ARFIP1, NDRG1, VPS53, YLPM1, RBL2, MAP2, FAM20B, NDRG4, ERAL1, BNIP3L, CNDP2, TADA2B, GNPTG, NIPA1, RAB39B, SLC23A2, RAB14, EHD3, ALDH2, PJA1, PPM1K, PARP6, DST, EEF2, STK24, TRIM2, NCAM1, OAZ1, VAMP2, IDH3B, OGT, SLC25A36, KBTBD6, ZNF652, RLF, KLHL21, PITHD1, ATG9A, ACBD5, CDH10, RAN, MYH9, LRP4, RPS27L, CSPG5, USP12, FAU, UBE3A, PEAK1, EPHA4, CHMP4B, CSNK1A1, RTN3, ATP10D, SLC25A18, CGGBP1, AZI2, ACSL6, SNRNP200, SEC22C, MAP2K4, VCP, TPM3, RAD23A, CAPNS1, DENND1A, ABCA3, MED23, NPLOC4, SLC30A9, MEMO1, FAM149A, PCGF5, SIK2, PRPF6, KLC1, PRDX3, PEG10, FBXO45, SUPT6H, PPARA, PGM1, EPS15L1, LRP1, FAM168A, GNAI2, MAVS, TNKS2, RBM23, COX6C, PSMB7, TMEM192, DNM1L, HIPK2, SNX17, SMAD2, CLTC, PRDX4, NFIB, LANCL1, TMX2, BSCL2, FAM199X, WDR36, WDR82, MOB3A, CUL4B, DIABLO, NRP1, PRNP, SLC35F1, AMBRA1, CNBP, COPE, HMGXB3, AKAP11, RNF41, PPP2R1A, AFTPH, COX7A2L, CPE, RAB23, ASPH, SPPL3, BUB3, SMG1, HUWE1, SLC11A2, NUS1, SF3B3, HSPA9, MBNL1, TMEM185B, ZNF398, TMEM167A, UBE2D3, ARID1A, CTIF, PDXK, RAB22A, TMEM205, NPEPPS, TMSB4X, NR2C2, MPDU1, UQCRC1, CPEB2, DTX3L, TSPAN14, BPTF, MAPK10, TXNDC11, GSPT1, NCDN, PLEKHM2, TOP2B, TMEM11, SLC9A6, NDUFAF4, VAPA, RNF220, DACT3, RAF1, MAPK9, FNIP1, FMN2, AGFG1, BOD1, KIF3B, MAPRE2, YPEL5, TIMP2, ALAS1, RNF7, ABHD2, FXR2, CAMK2G, PHF2, MTCH1, ZYG11B, EXOC6B, WASL, SENP5, IQSEC1, PJA2, LMTK2, DOCK4, ZNF8, PLEKHM3, ACTR1A, LRPPRC, ZMAT3, RAD21, NUDT3, ASB1, MECP2, TGOLN2, TCF4, ARL3, ERCC1, ELOF1, KIF1A, CHN1, GOT2, MRAS, RNF103, PDZD8, UQCRC2, PURA, MYL12B, SYNRG, TRIM28, MTR, TXNDC15, TSPAN13, UHMK1, NME1, TRIM41, OGFRL1, APOE, ARF1, HSP90AB1, CHD4, THAP11, ACADVL, ARHGAP35, FAM120AOS, SPTLC1, CDK5, LMO3, CACNB2, TLK1, ATP6V0A1, PPTC7, ZNF25, HNRNPA0, DYM, FAM162A, ABL2, ELMO2, SPIN1, UBE2L3, CTSD, PTEN, CRY2, ARPC1A, PEA15, CKB, RAP2A, PUF60, UBQLN2, POLDIP2, KIF21B, UBE4A, PPP2R5E, G3BP2, SPAST, ATP2A2, ZMIZ1, NRCAM, SORT1, ABHD14A, PEBP1, SNN, RNF11, LASP1, ZBTB37, GNB5, HECA, ANKLE2, FYTTD1, CDIPT, PFKM, TRAPPC10, RBM6, CNOT7, ARHGAP5, SRXN1, RPL14, IFI6, MAPK3, COPB2, SETX, ITPK1, POLR2A, B4GALT5, NLGN4X, PCDH9, UBE2B, FTH1, SLC38A1, TLN1, PAPOLA, PSMA7, CA8, VDAC1, RAE1, PSMC5, PPP4C, CADM1, CPSF4, PFN2, CREBL2, CNNM3, SIRPA, ZC3HAV1, SNX27, SYNJ1, HECTD1, UBA1, AGFG2, EPB41L1, SEC24C, UBE2R2, PPM1L, SDHC, USP46, APBB1, ZCCHC14, RAB5C, ZFYVE9, UNC119, TNKS, CCT2, TAPT1, POLR2C, HIPK1, CAPRIN1, MEF2D, ARHGAP21, RILPL2, CUTA, UQCRQ, DTWD1, LGALS8, DSEL, GNB1, CTSB, NDUFC2, TPGS2, CERS6, APC, WIPI2, SNTA1, DLAT, ARL6IP1, B4GALT2, ARHGAP1, EGLN1, EXOC7, MAST2, ZNF148, XPO6, GIT1, HDGF, TMEM8B, UBQLN1, LRP1B, GABRA2, WWOX, RNF187, SPARCL1, TNR, PANK2, LNPEP, MTPN, MORN4, XPOT, GRINA, DDX3X, PCNP, DDX42, ATP6AP1, YWHAB, IP6K2, NKTR, PLXNB2, VPS4A, SNX18, PNMA2, KLHDC3, PDE4DIP, DLGAP4, PDE6D, UBAP2L, ZNF839, VEZF1, FAM168B, NAPG, MKLN1, ARSB, KIAA0319, UBE2Z, BASP1, ARL8A, RICTOR, EIF5, EFR3B, CASD1, BCL7B, PSMD4, KIAA0930, SRPK2, FNDC3A, PSMD8, RC3H2, PAFAH1B1, ATRN, ADAR, IGF2R, FAM204A, BMPR2, AMFR, GAPVD1, CLCN3, PSMC4, HPCAL1, STK39, ABI2, ABCB6, UBR2, EIF4EBP2, POLR2B, STRAP, POLE4, TEX2, MPP2, IRAK1, BCR, NFIX, CLCN6, CRKL, SRRD, SHISA5, ABR, DYNLL1, EIF3K, PIP4K2B, PTP4A2, EXOC3
Column: 12974_2020_1781_MOESM1_ESM.xlsx-Table_S7_CEBPB_Astrocyte_marker-Symbol

Genes (989): NDFIP1, AAMP, UBE4A, AP1B1, NGRN, GIT1, DYNC1LI2, ZNF148, G3BP2, CUL4B, GNPTAB, RPL8, FXR2, MTMR9, KIAA1671, BRD3, KCNQ3, IDH3B, ATP6V0D1, NCOA4, HERC1, CIAO1, MCFD2, BSG, CALM2, ARL6IP1, CDK13, PGD, KIAA0319, PURG, ERCC1, GET3, WRNIP1, LMTK2, UBA52, EPS15L1, HLF, ABHD12, FAM171B, TUBA4A, SYNJ1, TNKS, COMMD5, ARHGEF12, DYNC1H1, RNF220, TLN1, TLK1, STXBP5, ARID1B, ATRN, PPM1K, CDK5, CERS6, BTBD1, CERS1, NDUFA13, NBEA, TSPAN14, GSTM3, SARS1, PNMA2, GNB1, DYM, KBTBD6, ISCA1, PPP3CB, TSPAN3, ADCY2, NPLOC4, DTX3L, FEM1B, NAPG, HNRNPU, BLCAP, ACSL6, PFN2, RBFOX2, COX7A2L, SERINC1, HEXIM1, MEMO1, MAP2, SACS, CADM1, CDH10, ZFAND3, NRP1, MPV17L, LSM4, EXOC3, SMAD2, IGIP, DNAJA1, ALDOA, KIFAP3, PTPRJ, GNAI2, HEPACAM, POLDIP2, DIP2B, RPS2, UQCRQ, VEZF1, MRPL42, SPARCL1, MECP2, CACNB2, TMEM167A, SAT2, CAMSAP2, MAPKAP1, ADAM10, DGCR2, UBE2Z, CHN1, RAN, PRKACA, ARHGAP5, HCFC1, B4GALT5, AK1, PPM1G, GPS2, WDR82, PSMD4, THAP11, HSPA12A, ADRA1A, NUS1, TRIP12, ALDH2, ATP2A2, AMFR, GUK1, ZFR, SRPK2, SKP1, ITM2C, LRRC4C, HMGXB3, PAPSS1, EIF1, ATP6V1H, DHX15, TSR2, PCDH9, RAB7A, CRAT, MAPRE2, POGK, KHDRBS3, ARF4, WIPI2, GNB5, SLC1A2, KIF21A, PREPL, CLIP1, ARRB2, TUG1, AUP1, TMSB10, PDCD6, EIF4G2, HEATR5B, NPEPPS, PEG3, TMEM185B, CDS2, PSMA3, STK39, PSD3, GABRA2, TNR, IRS2, AIDA, SRP14, YWHAB, PPP4C, CRMP1, SHOC2, TXNDC15, TNPO2, RNF38, TSPAN7, RPS16, RPS11, MYH9, ARSB, MYO10, TCF4, CAPNS1, FBXW4, MRPS22, ZNF25, NDUFA9, VCP, RNF41, PPIB, PPP2R5E, FTL, PEG10, TAPT1, HSP90AB1, STRADB, SSR3, GLRX5, MBIP, ZSWIM6, NME1, RAB3GAP1, DDX42, SCAP, OTUB1, ABI2, TKT, PSMB4, CHD4, FAM204A, OSBPL2, IGF1R, TESK1, PRDX4, BICD2, DLG2, ARHGEF6, ITGB8, ZNRF3, PIAS3, STARD7, RAB31, SEC22C, TNKS2, HYCC2, CSDE1, TMX1, PAPOLA, CNOT6, PI4KB, NDUFS2, VPS29, UBE3A, PFKM, ERBB4, HSPA9, GSK3B, YWHAG, MTRFR, MED23, WDR7, ASPH, MBNL1, FAM168A, POLR2A, KIF5A, CSNK1E, GTF3C4, FAM91A1, CLTA, ALCAM, GPKOW, OGDH, RBM4, FMN2, CMPK1, PJA2, FBL, PJA1, DACT3, PRELID1, FAM169A, DDX5, MAGED1, RAB22A, HIPK2, SLC5A3, BEX4, APOE, CADPS, BRWD1, FAM135A, WASL, CDKN2D, SLC35B4, LRRC58, CBFA2T2, ADAR, SPRED1, USP12, CSNK1A1, BRAP, TEX2, HSDL1, CLSTN1, UBE2D3, EXTL3, LARP4, MORN4, SPAST, ZNF638, SIRPA, SNTA1, MPRIP, PHF2, CLCN3, LGALS8, MEPCE, KPNA4, NDUFAF4, TMEM170B, TRIM28, TRRAP, PRKCSH, MPP2, RNF7, PAFAH1B1, IRAK1, TXN2, ZBTB38, NUP98, SUMO2, GNPTG, MAPK9, ZBTB41, UCHL1, TRAPPC10, SYT17, ZNF839, MTR, ABAT, ILF3, CYB5R4, ZNF8, DNAJC15, FARP1, LASP1, EIF4H, RBL2, CNNM2, PGAP1, SDHA, ZNF451, PDE4DIP, CREG1, UBE2B, SOBP, B2M, CNDP2, SNX3, CNBP, PRDX3, SLC37A3, PEX5, ERGIC3, SDHC, EFR3B, RPS27L, AP3S1, SRXN1, TMEM47, USP22, BUB3, OAZ1, SNRNP200, PSMC5, RBM23, DIABLO, EIF5, EXOC6B, PRNP, KLHL21, MMD, RALBP1, LRP1B, DDX3X, ZNF398, RAD21, BCL7B, FAM120AOS, APC, SDC4, ARHGAP1, MAPK10, TGOLN2, ATP6AP1, TMEM11, ATG2B, EIF4EBP2, DHX30, SENP5, CAB39, CEP104, ZC3HAV1, EIF3A, RPL24, MYL12B, POLE4, SLC39A9, SPIN1, ZFTRAF1, PIK3R1, YPEL5, ENO1, VDAC1, RNF11, CIB1, COX7B, ATP1A2, MTCH1, MAPK3, LANCL2, LANCL1, CRY2, RICTOR, LONP2, TMX2, MAP3K7, STRAP, HIPK1, ANGEL2, GOLGB1, APBB1, ITPK1, NUDT3, PINK1, LGALS3BP, DR1, RPL4, TMEM205, CTSB, KLC1, DYNLL1, TMED10, APLP2, SCRN1, OSBP, CD63, RNF146, PEAK1, CCNY, MARS2, HINT3, COPG1, ARRB1, DCXR, WASF3, PGM1, PLD3, ABCA3, ARHGAP32, CD2BP2, ACTR2, PANK2, KLHDC2, POLR2C, FAM162A, PPTC7, PTEN, SIK2, TPRG1L, PCBP1, TRIM69, SOD1, HIF3A, EIF3M, TSPYL4, CCDC85C, RAP2A, PDE6D, NDUFC2, ITPRIPL2, CSTF3, MRAS, ARPC1A, KIF21B, KPNA6, FTH1, SMARCD3, TPT1, ABHD10, DIDO1, SLC25A36, YARS1, CPEB2, MTMR3, HPCAL4, KLHDC3, MRPS30, TMEM192, MEF2D, VPS53, VPS13D, FAM168B, PPARA, SMS, ZFP91, UQCRC2, IP6K2, FNDC3A, ITFG1, ZNF383, AP3D1, GRINA, CLCN6, HNRNPA0, ATP6V0E2, AKAP11, PARP6, HPCAL1, TRIM2, ATXN1, KIAA0930, ALAS1, RAD23A, EEF1G, CYB5R1, RAB23, PDZD8, SPTBN1, AGFG2, COXFA4, WWOX, PCGF5, LYSMD2, SP3, SHC3, SMG1, TXNDC11, USP11, FNIP1, BTF3, TM2D1, MYCBP2, SLC9A6, SFT2D2, UBQLN1, DERL1, NCKAP1, CLTC, ACTB, CPSF4, NUP133, ACVR2B, ARID1A, RLIM, TNPO1, FAM20B, BCR, DDX1, B4GALT2, AFTPH, PSMC4, CPE, LRIG1, BNIP3L, CGGBP1, LMO3, ANKRD11, PSMB7, POLR2B, FAU, DTWD1, CCDC6, ZFAND5, RPL14, SYVN1, BSCL2, PCNP, TRAP1, ARL6IP4, LHX2, PPP6R3, AXL, UBQLN2, WDR36, SCFD1, EEF2, ORC4, FBXW7, PLTP, EXOSC6, MTPN, CA8, PRP4K, RPL28, TERF2IP, TPGS2, ACBD5, EZR, XPOT, PSMD8, UBE2L6, VPS4A, ARF1, CHMP4B, RAB5C, MDH2, SORT1, CREBL2, PPM1L, LNPEP, MAPK1, NCAM1, CALM1, ATG9A, MAVS, PPP2R1A, TBC1D20, LONRF2, SLC30A9, APPL1, ZMAT3, SEC24C, MED13L, IGF2R, PDE12, SH3GLB1, WFS1, PUF60, RAE1, PFKP, SLC35F1, HSBP1, NKTR, FBXO45, MRPS35, SLC25A18, PPIF, ERAL1, RAB2A, DLAT, NRP2, ZNF275, TPM3, ZCCHC14, CNRIP1, SPTLC1, CNOT7, CRK, LRP1, RAF1, SMAD4, PLEKHM3, DYRK1A, TMEM43, TXNRD1, PEA15, CASD1, EAF1, GSK3A, EIF4G3, HSPA8, TADA2B, MKLN1, STAU1, ACTR1A, POGZ, CUTA, ZMIZ1, AMIGO1, XPR1, HNRNPC, PNISR, ZNF652, TTC3, NRCAM, MAN2A2, UBE2R2, DUSP3, MLF2, BIRC6, ABHD14A, PPP2CB, RABGAP1L, GOT2, EHD3, CDK9, SLC1A3, VCPIP1, UBTF, EIF3K, USP9X, MEGF9, SUGP2, RAB39B, UBR3, ANAPC5, COPE, SYNE1, KIAA1191, WDFY3, EPDR1, BMPR2, SLC25A39, IFI6, ATP6V1A, UBAP2L, RFK, MAPRE1, DNM2, ATP10D, DOCK3, ABHD2, PSMD3, PTPN11, PPP2R5C, CHST11, BLTP2, PEBP1, CPEB3, HECA, BCL2L2, NR2C2, VAC14, UBE2Q1, KBTBD2, ENO2, CLIP4, YLPM1, CCT2, EIF4A2, RPS6KA2, MPDU1, LRRC59, TAX1BP1, GBF1, SUB1, CCT3, RLF, SORL1, NFIB, SLC25A4, NFIX, LRPPRC, NRBP1, BASP1, RTN3, CTNNBL1, TUFM, GPX4, COX6C, AMBRA1, RC3H2, PLEKHM2, PKIA, HDGF, MRFAP1, PI4K2A, PRDX2, SPPL3, SEMA4B, SH3BGRL2, PRKCA, GLUL, SP1, DNM1L, TMED5, TRIM41, FBXO44, ZKSCAN1, TSPYL1, UHMK1, CNNM3, EXOC7, NUP85, H2AZ2, HINFP, TMOD2, CRKL, STK24, GLG1, CHMP1B, NIPA1, MGST3, UBE2L3, SYNGR1, PNMA1, FAM199X, SPRYD3, NPTXR, RNF130, GPD2, RAB14, SNX27, WNK1, HUWE1, CALM3, TM9SF2, RNF187, UBA1, BOD1, TMSB4X, ARHGAP21, RBM26, ACADVL, SRRD, GPS1, BABAM1, SBNO1, PURA, UBR2, SGCB, TMEM8B, ZMYM3, ARHGAP35, BPNT2, CCDC80, TSPAN13, NUMA1, SLC38A1, KEAP1, PSMB5, SETX, SLC8A1, RILPL2, SMG5, SSU72, ZNF493, MAP4, SLC23A2, PTP4A2, SLC41A3, CAMK2G, ZXDC, KLHL11, XPO6, KIF1A, COMT, HEATR6, CTIF, NAV3, ZBTB37, ATP6V0A1, SPECC1L, HECTD1, ITGB3BP, NDFIP2, SNX18, PDXK, TCEAL1, HERC4, TOP2B, CTNND2, PRKACB, CTSD, RNF103, SAR1B, UQCRC1, TMT1A, ABCB6, PSMA7, CSTF2T, PRPF6, NBAS, VPS26B, BAG4, YIPF4, USP15, NLGN4X, AKAP9, AZI2, GTF3A, RAB6A, FYTTD1, SHISA5, ITPKB, ELMO2, USP46, CLU, DPYSL2, SNX17, SPTAN1, RAPGEF2, NDRG4, RPS19, EGLN1, PSMB2, EPB41L1, DKK3, DLGAP4, CNOT1, EPHA4, USE1, ARL8A, MIA3, COQ4, TMED4, STX7, CNTN1, RER1, LYRM2, ELOF1, ANKLE2, NFE2L1, YWHAH, MAP2K1, SUPT6H, VPS13C, DOCK4, SF3B3, CKB, PLXNB2, ZYG11B, MAST2, DST, RPN2, TGFBRAP1, CDIPT, DSTYK, CMTM4, MT2A, HIVEP1, GOLM2, DAZAP2, BPTF, SLC11A2, PPFIA1, KIDINS220, COPS6, NDRG1, TNS3, NCOR1, VAMP2, MAP2K4, ZFYVE9, AKR1B1, GAPVD1, AGAP1, HNRNPA3, ETNK1, RBM6, ABL2, DDX47, TIMP2, KIF5C, GHITM, PTDSS1, HDLBP, DENND1A, CAPRIN1, ARFIP1, NTRK2, PITHD1, STUB1, NCDN, MOB3A, NXF1, RPL7L1, LRP4, CSPG5, IMMT, TRAPPC8, BSDC1, ZNF639, DHX9, RPL15, AQP4, NAT14, PURB, KIF3B, WSB2, PRMT1, IQSEC1, COPB2, SPIN3, COX4I1, GSPT1, ATP9A, SUDS3, VAPA, ASB1, RPRD1A, UNC119, PFDN5, ARL3, AGFG1, OGT, EIF4G1, NALCN, CDC42BPB, TBC1D24, UBE2A, VTI1B, SNN, FAM149A, FUT9, OGFRL1, DFFA
Column: 12974_2020_1781_MOESM1_ESM.xlsx-Table_S7_CEBPB_Astrocyte_marker-Ensembl_ID

Paper: PMC7149918 (part 2 of 2)
